Paper: PMC12503801
Gene lists read by software from the paper's tables and supplementary files (Rummagene). Names were converted to human gene symbols, whatever the organism studied; row order is not kept.

Column: jvr-2025-0062-0006-548035.nxml-Table_3-Gene
Genes (18): HLA-C, HLA-DQA1, HLA-E, HLA-DQB1, RNASEH2C, BANF1, CYP21A2, RNF5, MAP3K11, C4A, PSMB9, C4B, IER3, FLOT1, HLA-DRB1, HLA-DRB5, HFE, GRIK4
